Paper: PMC4322991
Source: Rummagene, which extracts columns of genes from supplementary tables. Genes are given as human symbols even where the study used another organism, and not in the table's order.

Column: oncotarget-05-12083-s001.xls-LOVO-638_-NC_down-Table_S1_Downregulated_genes_in_miR-638_transfected_LoVo_cells
Caption: total of 1,704 downregulated genes (>2-fold change) were identified in the miR-638-transfected LoVo cells (**Supplementary Table S1**)
Genes (1505): DRC10 ENDOD1 CDC42SE1 NTSR1 ZDHHC20 SLC25A23 TOMM22 TEX2 MFAP3L BSCL2 VSIR SACK1H P4HB DYNLT3 HNRNPL EGFL7 ACSF3 PTPRH AADAC GABRG2 HSH2D PRODH DCXR HMGN5 MYO5C SKA1 CANT1 FGD6 IPO5 PCYT2 DHX32 GCAT PCCA PLOD1 CTNNBIP1 MTARC1 MTO1 ODAD2 CTSH EFR3A GRB7 SLC25A1 ZGRF1 COQ10B CALD1 NOTCH3 TADA1 DDX42 C4orf33 SMARCD2 BMP2K PCBD1 GLT8D2 SPATA13 RGS5 ENTPD2 TBC1D32 LRP8 ANKRD40 TMEM74B FOXL1 DDIT4L EIF5A ARRDC4 WDR97 ENOSF1 PRPF39 CASKIN1 MST1R PABIR2 ANXA9 TRIM66 C1orf216 TJP3 TMEM14A NIPSNAP2 ZC4H2 ACAD9 INPP5F ERCC8 PEBP1 LOXL1 ESCO2 FAR1 HCN2 CCNL2 RAVER2 IDH1 ZC3H6 NFATC1 TFCP2L1 MID1IP1 GRK3 IQCN KBTBD11 CRYGS KRT15 FUBP1 ESPN CCDC117 FGF7 TNFRSF6B SLC38A10 IGSF8 RNF126 ZNF157 DDX3X LRPPRC GJB2 FANCI ARHGAP4 CYSRT1 TMEM61 NTRK3 PIM2 TPT1 GIN1 JMJD8 SYNGR1 ATP11A UBE2H JTB NUCB2 NEK3 KRT8 AP1S3 RABL6 ACADSB SLTM CKMT1A FANK1 QRSL1 JAG2 SNN PLTP SPATA7 MAGEB2 MALL TIMM21 CCDC121 POLA2 TIMELESS PHLDB2 EBP TRAPPC9 PALM3 SEMA6B SLC35B1 IRF2BPL LIPH HTATIP2 TMED6 TMEM209 GRM4 LAMC3 PIK3CB ZBTB25 MRTFB ERMP1 IMPACT HYAL4 GLG1 SMPDL3B NDRG3 SECISBP2 ANKRD10 GNG4 PECR PPM1M EHMT1 SYTL1 ZNF713 NLGN2 TMTC3 YWHAE MPPE1 RAP1GAP2 TDRD6 UBAC1 PPM1D ALDH5A1 FLYWCH1 NMU TMEM59L CSTA SMARCA5 SCOC RBFA INVS ETV5 MATCAP2 SERINC2 ELFN2 CASP10 RAB15 MVB12B CRLF1 TRIM58 SPIDR CD79A SAMD13 CCDC74B TMEM86B ABCC2 SUOX PIGZ SH2D3A HYAL1 SACK1F MRAS ARRB2 MIIP KHK INAVA STN1 GOT1 NDUFB10 SUMO2 SCD E2F2 B3GNT3 RNASE13 RPS6KB1 COX6B2 STIMATE MUC1 NAGA MAMSTR SHPK HDDC3 ZBTB3 NAP1L4 CYP27B1 CCNE1 PDE2A SLC19A1 ATP9A POGLUT2 DPEP3 SRPX FBXL15 SFR1 SLC44A3 YBX2 ELAC1 CDKN2A NDRG2 RCC2 CMIP ANKRD6 RAD52 ENPP4 HELLS GAS6 MUSTN1 KLF8 ASRGL1 SERPINB9 SLC37A4 MID1 KDM4A FAM3C RCOR2 CYP2R1 ACTL6B SDCCAG8 BIK HEXIM2 PLEKHS1 PTPRU ADAMTS13 TIAL1 ITGB1BP2 KLC3 STRADA H1-0 ENTREP3 LAMA3 WNT10B SSH3 PRDM2 CDKAL1 RAD50 ARHGAP18 DYNC2I2 LRRC10 FAM117A TRIM59 PRSS12 THRA PNISR KCNE5 MIB2 MNX1 MNS1 PEBP4 UGGT2 HBE1 CTNNB1 SORD FBXO4 FUCA1 C1orf226 GALNT5 SHMT1 TNKS AGAP1 DNAJC16 UNC5B KANK3 KLHL35 PCSK5 LAMP3 SLC16A10 LAPTM4B ADIRF MAP2 GARNL3 CLDN3 D2HGDH ENOX1 PRKX TMEM141 KITLG TMEM25 DDX17 CENPH PRPF40B PTGES2 BBIP1 IL20RB MCM5 GJB3 FAM53B ACTA2 KLLN LARP7 NPNT FAM111B NRF1 FCGBP ELL3 RNF216 CDH3 LOXL4 LAT DAPK2 KCNH3 PPP3CB CGN NIPSNAP1 DMKN GLI1 IQCK EME1 KDELR3 RPL22L1 CARF NKD2 GDF15 C1orf116 GLDC RSPH14 SPC25 TEKT4 STX10 IDH2 EML1 MPZL2 PTK7 BDH1 BMP7 PLCG2 ALPK1 CNN2 HEYL GPR160 PPP2R5A LGALS7 KRT18 INPP5B ID2 DLX4 ZSWIM7 AMN1 SOCS6 SLC8A2 ETV2 SNX27 OLFM2 PAOX KCNG3 TOP1 SPTB IFTAP HOXC9 GK POLL FBXO31 TNFRSF18 STOX1 SBK1 ANKEF1 LRTOMT SIRPA TP53I11 TLX3 BBC3 GAA CXCL16 CD164 DIRAS1 SMARCA1 PLEKHB1 NUP85 FXYD3 ZNF449 SUN3 GSTP1 ANAPC2 NRARP GPRC5A SREBF1 TBC1D19 KREMEN2 RAB26 ZFAND4 HSPG2 ACOX1 TBC1D30 MAPT CDH1 NMB FDXR AMZ2 HS3ST1 HPS6 TTC9B TKFC RSAD1 MANBA STMN3 LMO2 BEST1 ITSN1 ZRANB3 CDA SPRR2D CEBPA MEST CFAP96 EME2 DSCC1 BEX2 PNPLA4 IL1RN SMARCD3 KRT19 KCNQ2 QTMAN ACKR1 CIB2 ZNF33A CITED4 GUCA1B HESX1 MFSD11 EPCAM MRPL38 S100A14 SP6 TRIB1 EFEMP2 FANCF TSPAN14 C1RL TMEM117 CFAP70 AKAP1 GBP6 CCDC146 OSBPL3 ADNP2 DNAAF11 MSI2 CPS1 HOOK1 OLFML2A DOP1B DBNDD1 MRRF TSLIG3C ENGASE TBL1XR1 EEF2K UXT EIF4E LIAT1 BIN1 TRAPPC6A CFAP97 PDSS2 DHX29 MYT1 IMMP1L ARSD BOD1L2 CLDN7 FA2H PRPS2 SQLE CTNND1 RTEL1 ARHGEF16 SAC3D1 AP1M2 FAM204A SLC12A7 SVIP GSTO2 MPIG6B MYO5B DHFR TRUB1 MIA2 ARHGEF10L PCSK4 CLCN3 SHROOM3 SEC31B LAMA2 SAXO6 FSD1 RPS29 PPP1R14C OMA1 SLC33A2 CYB5B LY6D NXN LYRM9 C18orf54 SIPA1L2 TMTC4 PAQR4 PRSS16 CCDC136 DENND5B MYO1D BORCS7 AFMID PXYLP1 SPTBN2 EXOSC9 BCKDHA HOXB4 HOXA4 DHCR7 RAB37 CIBAR1 M1AP FGFR2 PPP1R1C MDFI MGST3 ATF7IP2 KLK10 ARF5 NPDC1 METTL27 CDK20 TATDN1 HDAC6 EZR CENPV ESYT2 SIRAL2 SEC11C MSH5 CHTF18 BEND6 NPHP1 SPRR2F OTX1 DTL TMEM143 ADAM17 SMIM3 PRKCH MRNIP BOLA1 CYS1 AHNAK LETM1 MVD ANO9 PLA2G4F BSDC1 COQ7 HPSE GSR STARD7 ARC CCDC125 BAIAP2L2 LARP1B CCNG1 PRKACB SIGIRR CNGB1 FHL2 SGSM3 BTG2 RHOT1 ASPH JMJD7 SERBP1 SEMA4G LENG9 ERBB3 AXIN2 SLC43A2 TSPAN33 KDM4D MTAP PATJ STK39 WNK2 ZNF572 COQ5 RASIP1 FAS SMO ADGRA3 RAMP1 CLEC11A RUFY2 F12 CLU DHX40 SET XPC PLPP2 HAPLN3 TPM2 OXTR CYFIP2 RAB11FIP4 RAB4A CAMK2D EMB IFT140 JAK3 VPS13A SYT7 PLXNB2 ZNF428 ST14 SHTN1 ISLR SPOPL SCARA3 SLC38A5 CTHRC1 FAM149A NT5DC1 NCAPH2 SLC25A40 FARSB DMTN EFNB1 FANCA CMTM8 YTHDF1 DEPDC5 ADD3 CRYM TPD52 TNFSF9 DLG3 WDR43 CA2 DOK7 HOXC4 CNNM2 ZDHHC11 DENND1A STC2 MBTPS1 XPNPEP1 LHX6 GRIN2D RIC1 TNFRSF10C DNMT3B OCLN HOXB9 HES2 SELENOP CAV2 RBBP4 CPSF1 ZNF277 SYN2 SCARB1 HES6 GGN GNAZ POLH RASL11A KICS2 SKA2 MAN1C1 ARVCF USP48 AGAP2 GPC1 UBE2W VSIG10 LMX1B CAPN1 CNTNAP3 RRM2 KCNRG FAM86B1 WASHC5 TEAD2 TMEM218 UBE2M KRTAP19-7 SLC9A7 SSH1 RALGPS1 MICU2 SYT3 RBPMS2 RFLNB BMPR1A SLC24A1 PDLIM3 GGT1 SLC6A8 SPRR2A SHANK2 TAF12 NF2 RAB3A BLTP3B ABCB8 MIEF2 CLBA1 CHAF1A ITPRID2 AK3 FCSK PAK6 CATSPERQ CRIP1 BNIP2 MOV10 MDM2 METAP1D CDCA7 RRN3 SCAI TMEM8B MXI1 GAPVD1 NRN1L HLA-DOA AK2 RBM10 GSDMB NMRK1 TGM6 ARG2 NT5M IRF5 ATG12 TBCK BRIP1 KRT6A CATSPER3 PRSS22 MRPS15 ZDHHC6 COPG2 ROCK2 COL12A1 MKS1 ANKRD39 WDR7 TOB1 PLEKHH3 TMIE MYRF CKAP2 RPN1 PDE4B LYG1 SH3YL1 EXOC6B MLXIPL TNIK FBXO42 CDT1 HLA-C CNKSR1 RPL13 RECQL4 KMT2E KRR1 DCUN1D1 FNTB TBCCD1 GON4L TRIM46 SLC25A39 FBLN1 TNFRSF25 PEX11B ABCC1 GUF1 TES RNASE1 HBS1L SLC34A3 EXD2 DUSP5 EVA1C PRR22 LIAS SELENON CDS1 ZNF25 TSPAN15 PIK3C2B PDE9A IGFBP2 NEIL1 PLEKHG5 RMI1 EPS15 FAT1 TMEM52 ST13 SEPTIN9 TMC8 GDPGP1 SKIC8 PIERCE1 WNT6 MYO18A KLHDC7B CGNL1 COL11A2 GNG7 TMEM106B APOM AMFR NOA1 ME2 NUP62CL PITPNC1 TOX2 BICRAL TK1 RREB1 CFAP58 KDM6A RPL23A PRIM1 BACE2 PIP5KL1 LEPR NOP53 SLC44A2 PLCXD1 CD70 C20orf141 C14orf132 PCBP2 E2F8 PTMA IPO7 ACAD11 CNOT7 SCRN2 ZDHHC11B C11orf65 IL18 UBXN4 MGAT4A AHI1 VWA1 ZNF641 RAP2C SMC1A BCL7A TM7SF2 EDRF1 SLC2A4RG DNAJA3 JUND RHOD COX11 PBX1 HAS3 JADE1 CKB ZNF518A TMEM97 ZNF2 CFAP20DC DLG1 GALNT18 CYB5R2 SHROOM2 TARBP1 KLHDC4 ZNF589 ATP5F1D CLCN5 ZNF207 PHGDH ZNF177 ANO8 ZNF518B CCNB3 OR51B5 BMERB1 CIRBP FOXF1 PHLDA3 LRRC1 ABRAXAS1 LSR HKDC1 SLC16A9 TEX14 HSPA12A CD46 AGPAT5 DEF6 PAFAH1B3 RTN3 MSTO1 ADSS1 ABLIM2 CREB3L4 SULT1A2 NSMCE2 KIF21A LIG1 TSPAN5 EIF4E3 MYH10 ZNF664 SKP2 ACSF2 ELAPOR2 TRPM4 LTK GMPPB LGALS3BP PELP1 NSD1 SIAE HDGF NDRG4 FAM8A1 TYW2 VAPA CDC6 HLA-DMA BBS7 BLM GSN S100A4 ST6GAL1 SUCLA2 POPDC1 AGPAT4 SNCB SARS2 HSP90AB1 ZNF48 DDB2 MRPS27 CASP2 NUDT8 NSF VEZF1 MYO6 IQCE ARSA SPNS2 COPG1 LIPM RAB38 CBR4 ABCC6 MAP7 TMEM63C GLDN NHERF1 SLC1A1 EAF2 CPT1C CLN8 OR5L2 ZNF18 LMNB2 METTL16 PCCB UNC5A KCNK1 GRHL3 CTSV MMS22L TONSL NPM2 NEBL SLCO4A1 CRABP2 RNFT2 SULT4A1 PLD1 CDCP1 ACACB ELMO3 ARHGEF15 RABL3 CCK MTIF3 ALDH7A1 CYP2S1 TMOD3 BTC RAD51D FAM153A TTLL1 HAUS5 SYNE4 BAHCC1 VSIG10L PIGV RNF2 RSPH3 IER5L NLRX1 FAM185A ERI2 CPOX ESRP2 DCLRE1A ASB18 PTPN4 EVI5L COX15 VWA5B2 ALDH1A3 TLE2 EPOP BSN KANK1 SEC22B CLMB SIPA1 MAP4K2 PAGR1 LY9 TCN1 FYTTD1 COL4A4 FHL1 HOOK2 ELOVL7 PTPRN2 POLB SUFU SLC39A11 CTAGE4 DCBLD2 SLC13A2 CYB5D1 PSTPIP2 AKAP12 DPYSL3 CDC27 C5orf58 ETNK2 ANXA3 HOXB6 LURAP1L ANKRD23 RHOV SLC16A5 MDGA1 VAV1 PSMD1 CARMIL2 JUP PIR CDK16 ARGLU1 ERG28 THEM4 STAT3 TRMT5 SLC68A1 FBXO16 KCNMB4 RINL DHDH ALG11 ITPKA TESC LRRC37A2 METRN CLMN RAB40B NT5C3B PDIA5 CPSF2 CSAD MPP7 CDPF1 FBXO6 CEP112 REEP6 TRDMT1 SPEG NUP58 MCF2L TRMT10A HCFC1R1 ADAMTS10 MESP1 PTPA CPLANE2 VWA8 TSLIG2 PCDH1 SPRR1B MAL2 GLB1L2 NOS3 SFXN2 TMEM67 OR10G2 POLR2J2 GINS2 VSNL1 SLC27A1 SUMF2 PTPRS MCMBP CARMIL1 TRIM65 FAM149B1 ARHGEF19 F11R RFX2 PSTK DYNLT2B RAC3 SYT1 KAT8 FBXO2 SNRNP40 STAG1 P4HTM TMEM98 SLC67A1 DFFB HOXA9 COL10A1 SCPEP1 SLC35A1 NDC1 TNNI3 ZNF37A PRPH ZNF318 PSIP1 TP53INP1 ASPNAT FKBP1B COBL TSPAN1 SERPINB5 IL17RB PFN2 PPL FANCD2 AIF1L DIXDC1 LLGL2 C2orf72 SMIM14 PLD2 ZIC4 CDK2 CHRD LRRC20 CFAP43 MBTD1 HOXB8 VCAN RCC1 RNF141 RPL22 MAST1 SLC46A1 ATP6V0E2 CEP95 VPREB3 LRBA CCT6B ZNF695 KLK5 HADH NUDT6 TMEM40 SNX10 CMTM7 DAG1 FASN CPA4 TRIM13 PITX2 NHSL3 ZNF248 ADGRB2 SLC9D1 C19orf25 DEPTOR KRTAP19-8 KRABD5 TRIM54 ANKMY1 ORC1 ZNF33B COL9A3 RNF130 TRIM2 GJC1 PKP3 JCAD CHEK1 KRTAP3-3 XRCC1 ACBD7 TRNP1 PALD1 CAV1 CIMIP2C ADGRA2 SMAD4 RECQL5 SERTAD2 RAB17 ISYNA1 GM2A LNX2 ELOVL6 MAGED1 PAQR6 SAPCD1 CHST15 SRD5A3 RIPK2 S100PBP FAHD1 SDR42E1 GRHL1 GGACT ATAD5 ARHGEF9 RTKN2 GRIN2C SAMD12 BAIAP3 AP1G1 PFAS ECHDC2 PDP1 FAAH2 IDE PREX1 AMY1C EIF4B NSD3 PAPLN RHBDF2 RFC1 DDR1 ARTN DPH6 MTREX MALT1 TAB3 RIMKLA MST1 TTLL3 GALNT6 NMRAL1 TRIB3 ESD PGAP2 FRAS1 LRP4 NIT1 FOLR1 USP6NL C22orf15 TFB1M PLA2G12A HUWE1 SLC27A5 PAX4 CYCS VPS13D ITGB4 ATP8B1 LRFN1 PTPRF RSPH1 ASIC1 SPRY3 PCNA HID1 RDH12 PLCD1 PNPO KRTAP19-2 HEATR6 ARHGEF5 TBC1D8B PLCD3 ASAH2 ABCA7 MDK HSD11B2 IL18RAP YIPF2 SLC27A3 LHPP SOX8 RHOF NOMO1 MTUS1 CCDC88B RHBG CNN3 TBXA2R MMP15 BRCA1 YWHAH HSPA5 TBCD AP3S1 APEH ZNF165 CROCC FEM1A PLS1 PCYOX1L TPD52L1 WDR33 B4GALNT1 CA11 CALHM2 RTKN DYM DMXL2 DNAAF3 DNAJA4 SLC17A5 TDRD1 MYO1E ZSCAN31 RTTN PPDPF ACACA ERMAP NOL6 CHAF1B LRRC56 PRR5 CAPS2 LIPE EML2 IFT38 SP1 NDUFB9 GAMT CEP68 PKN3 PTGFRN IGF2 FGFR3 PRR5-ARHGAP8 CTXN1 SPACA9 BBS1 RABGAP1L CHCHD10 CDH15 TMEM144 SHBG LDAH HACD2 CPNE7 MAOB TMC4 GRID2IP HOMEZ PTP4A1 LARGE2 VASH1 AREG MACROH2A2 NALF2 SEMA3B PALM SLC16A1 RAD54L CRYL1 KCP RNF139 PDGFRL SMPD3 SPRR2E MIX23 SEMA6C RFC5 ZNF618 TCF25 ABHD3 LRRC37A3 ADAM10 PREPL PPIL6 COL1A1 DCTPP1 ADPRH WDR91 DHRS3 RETREG1 DRC12 MYCL PTPN6 ADA TUBGCP3 ACOT11 SCG2 TTC39A CISD3 CCDC191 ZDBF2 GAL FABP5 BTBD2 KDM4C TDRD3 KDM5D BMAL1 RAB12 RHBDD1 SEPHS2 CRYBG2 CASK GLUL SNX13 LDHD SIRT5 ATG10 TRAP1 SPEF2 ZFP36 VTI1A GPC4 INTU BMP4 NUCKS1 SPATS2 ALG1 FIG4 NETO2 FIGNL1 PDGFB PTH2 SRR TTC39C BCKDHB GRB14 LMTK3 RASGEF1A LMBR1 MMP17 WWC1 TTC28 SLC35D2
